Paper: PMC10769975
Gene lists read by software from the paper's tables and supplementary files (Rummagene). Names were converted to human gene symbols, whatever the organism studied; row order is not kept.

Column: 40798_2023_666_MOESM1_ESM.docx-11-S28
Caption: at the University of Gothenburg, Gothenburg, Sweden. A systematic search was performed in December 202**1**  Additional file 1. The Search Strategy
Genes (15): RPS5, RPS16, RPS15, RPS20, PSMD1, RPS13, RPS19, RPS21, RPS17, RPS27, RPS18, RPS24, RPS23, RPS26, RPS25
